Paper: PMC7061248
Gene lists read by software from the paper's tables and supplementary files (Rummagene). Names were converted to human gene symbols, whatever the organism studied; row order is not kept.

Column: supplement_3_hyz174.xls-Supplement_3-Correlated_Gene
Caption: GO function enrichment analysis of related genes was applied using DAVID (**Supplementary material 3**)  Click here for additional data file
Genes (458): CEACAM19, AURKAIP1, NOL12, TSSC4, METTL1, MRPL57, ZNHIT2, MRNIP, ETV2, TMEM219, TMED1, ROBO3, U2AF1L4, FITM1, SLC25A29, MIIP, NPIPB3, NDUFS5, WDR83OS, AGER, TIMM50, TRMT61A, CLVS1, POLR2I, ZNF688, TBC1D3B, DHPS, MRPL27, FLOT1, RAB24, PRR3, FBRS, TMCO6, KMT5C, TUFM, TRIR, RPL28, ZNF784, AAAS, NPEPL1, TMEM42, PEF1, RPL35, RPL19, ZNF90, SNRNP70, RTL8C, RPL27A, GPS2, NTN5, ZBTB48, AUP1, ZNF444, SULT1A3, CDK9, UBA52, RALY, PHYKPL, SARS2, CATSPER3, SLX1B, PQBP1, SWSAP1, DNAJC17, ATXN7L2, UROD, ZGPAT, CLASRP, DPH7, RAD9A, RNASEH2C, RILPL1, RABAC1, NCBP2AS2, NDUFB1, FLT3LG, RAD23A, RPL18, CCNQ, NSUN5, TRAPPC6A, JUND, PFDN6, PAM16, RPL11, FIZ1, DDAH2, EGFL8, THAP3, SNRPD2, ALKBH4, FAM3A, ALKBH6, MAZ, PSMB7, YJU2B, RBM42, FAM193B, CCHCR1, TAF10, MCRS1, ATG16L2, TRAPPC3, B3GALT6, ZNF668, RPS11, MYO18A, TRAPPC1, FKBP2, TMEM86B, NELFE, IRF3, ZNF133, DMAP1, CD2BP2, ARL6IP4, SPACA6, CERS5, PPP2R3B, APOM, NSMCE1, PTOV1, DUSP28, RNPS1, PARP6, ENO3, EPOR, APBB3, NFKBIL1, WDR45, PRR14, PPIE, P2RY11, DGUOK, SYMPK, LAT, PHKG2, SCNN1D, CSNK2B, UBE2J2, NAA10, RNF113A, HEXD, LYSMD4, YDJC, ROMO1, EDF1, COPS6, CORT, RING1, SYCE2, ATP5ME, NDUFB10, PPP4C, NMRAL1, LIN37, BCL7C, CCDC106, HINT2, TADA3, MACROD1, CTRL, COX5B, PRPF31, USE1, SLC25A19, AAMDC, FDX2, TMEM223, MEA1, TSR2, MCRIP1, UBXN1, GEMIN6, NDUFA2, FKBP8, CFAP410, NUDT14, PJVK, RPS9, SAP30BP, UQCC2, BANF1, PRPF6, PRELID1, MRPS26, DCUN1D2, MRPL21, TSEN54, REX1BD, HGS, ERMARD, ZNF579, MUTYH, DEXI, UBL5, KRI1, CXXC1, PIN4, RABEP2, DRAP1, PSMG3, TMEM234, U2AF1, CDK5RAP3, NDUFA3, MST1, QTRT1, TNK2, PEX14, MXD3, LTO1, MMP19, SUGP1, PPP1R12C, NR2F6, SIRT3, NPRL2, HAUS7, MYLK2, EIF3CL, NDUFA13, ZNRD2, RPP25L, CWC15, SLC35H1, MAGOH, MRPL2, NDUFB7, PNMA3, MED29, ZNF629, CTU1, BRICD5, CENPT, PGLS, WDR13, TBCB, DDX41, ABHD16B, ZNF691, NDUFA7, GPS1, PSMG4, MRPL22, TCP10L, RPP21, RNF25, ANTKMT, PRSS36, LUC7L, VCX3A, SMYD5, CRTC1, MYL5, ZNF205, OCEL1, CDIPT, ZMYND19, THAP7, RBM10, RPL38, MYL6B, ZNF580, GLI4, DNAH17, ERAS, ADPRS, EXOSC5, COX6B1, CHTF18, METTL17, RNF181, SFSWAP, ZNF787, NAT14, UXT, CCDC12, SNRPA, SETD1A, ARL2, SNRNP35, CCDC124, SPNS1, USF2, UQCC3, TRMT112, TEPSIN, MVB12A, NOSIP, NHP2, CNPY3, E4F1, YJEFN3, DBP, PFDN5, ZFPL1, BGLAP, BLOC1S1, DXO, TECR, NTHL1, ATP5F1E, RFNG, MRPL28, SMUG1, SURF2, PRKCSH, CPT1B, CIAO3, BUD31, HSPBP1, RPS19, MRPL38, ITPA, PSMC5, INO80B, PRDX5, LAMTOR4, ZNF34, STX4, TPRA1, HSPBAP1, CDC37, PLAC8L1, RPS14, ECI1, ARL16, PPP1R35, SULT1A1, PRAF2, GADD45GIP1, POLR1H, KDM8, PCGF1, RPLP2, RRP1, ATRAID, PCYT2, NAT9, TRMT1, EIF4EBP3, RPL32, HIRIP3, HCFC1R1, BOLA2, ARFGAP1, INTS11, ATG4B, DDX39B, RECQL5, ARMC5, DCAF15, ZNF771, RPL37, YJU2, SART1, WDR74, LAS1L, MRPL52, NDUFAF8, OGFR, YPEL3, ANKS3, MAN2C1, MYL11, DDX51, SNRPF, LEMD2, CEMP1, SCNM1, ZNF428, BRMS1, POLR2J, INAFM1, DNTTIP1, METTL23, CHMP2A, UBALD1, PRPF40B, SPSB3, TGM1, SCAND1, ZGLP1, ASPSCR1, LCMT1, POP5, MTX1, THOC6, TUT1, INO80E, MRPL23, FAU, MZT2B, CDK3, MRPL53, RPS20, SDR39U1, TARBP2, TCEA2, PABPN1, OXLD1, SYNC, DNLZ, BABAM1, DDX49, SSNA1, BCS1L, GARIN5A, NXT1, SERF2, KIF22, LYG1, SGF29, RPL18A, PKN1, FLYWCH2, SH2B1, NDUFA1, PCED1A, GNPTG, AIP, ELOF1, LIME1, MPV17L2, TBL3, NT5C, UBAP1L, FAM50A, TMEM216, ALKBH2, ATP2A1, ELOB, PSMB3, LENG1, ZNF768, EIF2B4, METTL22, PNKP, ZNF653, AKAP8L, CCS, NDUFS8, NDUFA8, RPS16, COMMD1, QTGAL, PAGR1, WDR83, LDLRAD2, ENDOV, RFXANK, TBC1D10B, FAAP20, CNKSR1, PRKRIP1, METTL26, DYNLRB1
